Paper: PMC11319459
Source: Rummagene, which extracts columns of genes from supplementary tables. Genes are given as human symbols even where the study used another organism, and not in the table's order.

Column: 41598_2024_Article_68360.nxml-Table_3-Group
Genes (6): PRB3, GPANK1, C6orf47, CLIC1, MSH5, BAG6
